Paper: PMC3424562
Source: Rummagene, which extracts columns of genes from supplementary tables. Genes are given as human symbols even where the study used another organism, and not in the table's order.

Column: supp_gks411_nar-00172-v-2012-File009.xlsx-Table_S3-Gene_Name
Caption: Supplementary Data
Genes (64): ANAPC11, ANAPC13, ANAPC5, APC2, ATR, BCAS2, BUB1, BUB3, CD248, CDC16, CDC20, CDC23, CDC26, CDC27, CDC34, CDC45, CDC5L, CDC6, CDC7, CDH1, CDK7, CHEK1, CHEK2, CKS1B, CLN3, DBF4, DCPS, FAR1, FBXW7, HIRA, MAU2, MCM2, MCM3, MCM4, MCM5, MCM6, MCM7, MRC1, MTF2, MXD3, NCAPG, NET1, ORC1, ORC2, ORC3, ORC4, ORC5, ORC6, POU3F3, PPT1, PRMT5, RAD17, RAD21, RAD9A, RFX1, SKP1, SMC1A, SMC2, SMC3, SMC4, SRF, SWI5, TGFBI, TPP1
